Gene lists read by software from the paper's tables and supplementary files (Rummagene). Names were converted to human gene symbols, whatever the organism studied; row order is not kept.

Genes (2053): A4GALT, A4GNT, AAMDC, AAMP, AANAT, AARS2, AARSD1, AATF, ABCA13, ABCA4, ABCA7, ABCB6, ABCC10, ABCD3, ABCG5, ABCG8, ABHD17A, ABLIM2, ACACA, ACER3, ACKR3, ACO2, ACOX3, ACOXL, ACSL5, ACSS3, ACTG1, ACTL8, ACTN1, ACTN2, ACVR1, ACVR1B, ACVR1C, ACVRL1, ACYP1, ADAMTSL4, ADAMTSL5, ADAT3, ADCY8, ADCYAP1, ADI1, ADPGK, ADPRH, AFAP1, AFM, AFP, AGAP9, AHDC1, AHSG, AKAP8, AKAP8L, AKIRIN2, AKR1A1, AKR1C1, AKR1C2, AKR1C3, AKR1C4, AKR1C8, AKR1D1, AKR1E2, ALB, ALDH1A1, ALG2, ALG8, ALLC, ALYREF, AMELX, AMN, ANAPC1, ANAPC11, ANGPT1, ANK1, ANKRD17, ANKRD2, ANKRD30BL, ANKRD33, ANKRD33B, ANKRD44, ANKS6, ANKZF1, ANO6, ANO7, ANP32E, ANXA1, ANXA6, ANXA8, ANXA9, AOC2, AOC3, AP1M1, AP3D1, AP3M2, APC2, APH1A, APOC1, APOC2, APOC4, APOE, APPBP2, AQP11, AREG, AREL1, ARFGAP3, ARG2, ARHGAP19, ARHGAP22, ARHGAP29, ARHGAP31, ARHGAP42, ARHGAP45, ARHGAP6, ARHGDIA, ARHGEF10L, ARHGEF19, ARHGEF39, ARID1A, ARID1B, ARID2, ARID3A, ARID4B, ARIH1, ARL16, ARL4D, ARL5C, ARMC8, ARNT, ARPC2, ARRDC4, ARSI, ASAP1, ASB1, ASB16, ASIC4, ASPG, ASPSCR1, ASTN1, ATG101, ATG4B, ATG9A, ATOX1, ATP10A, ATP13A2, ATP13A4, ATP13A5, ATP5F1D, ATP5IF1, ATP5MGL, ATP5MJ, ATP6V0A1, ATP6V0A4, ATP6V1D, ATP6V1G3, ATP8B3, ATPAF1, ATPSCKMT, ATXN7L3, AVPI1, AZU1, B3GALNT2, B3GALT2, B3GNT6, B3GNT9, B4GALT4, BAG5, BAHCC1, BAIAP2, BANK1, BATF, BBS4, BCAM, BCAP29, BCAR3, BCAS3, BCL11A, BCL11B, BCL2, BCL2L11, BCL3, BCS1L, BDH2, BDP1, BEAN1, BECN1, BEND7, BICRAL, BIK, BIN2, BLOC1S3, BLOC1S5, BMP5, BMP6, BNIPL, BOK, BOLL, BORA, BPHL, BRCA1, BRCC3, BRD4, BRINP2, BSG, BSX, BTBD2, BTC, C10orf62, C14orf180, C16orf82, C17orf78, C19orf25, C19orf44, C1GALT1C1L, C1QTNF1, C1orf116, C1orf53, C1orf54, C1orf56, C1orf74, C21orf58, C2CD4C, C2CD4D, C3orf70, C4BPA, C4BPB, C6orf163, C7orf57, CA14, CA4, CA7, CA9, CAAP1, CACNB1, CADM4, CAGE1, CALR3, CAMK1D, CAMK1G, CAMK2A, CAMKMT, CANT1, CAPN11, CAPN5, CARD14, CARTPT, CASC3, CATIP, CAVIN1, CAVIN4, CBARP, CBFB, CBLC, CBLL1, CBX2, CBX4, CBX8, CBY2, CCDC102B, CCDC107, CCDC134, CCDC137, CCDC148, CCDC163, CCDC17, CCDC18, CCDC200, CCDC3, CCDC40, CCDC57, CCDC59, CCDC69, CCDC71L, CCDC81, CCDC83, CCDC85C, CCDC89, CCIN, CCL3, CCL3L1, CCL3L3, CCL4, CCL4L2, CCNK, CCR10, CCR7, CCT5, CD164L2, CD300LG, CD34, CD46, CD55, CD7, CD72, CD74, CD80, CDC34, CDC42BPB, CDC42SE1, CDC50A, CDC5L, CDC6, CDC73, CDH12, CDH16, CDH17, CDH5, CDK12, CDK5R2, CDX1, CEACAM16, CEACAM19, CEACAM20, CELA1, CELF3, CELF6, CENPC, CENPE, CENPM, CENPX, CEP131, CEP152, CEP295NL, CEP70, CERS2, CES2, CES3, CES4A, CETN1, CFAP206, CFAP20DC, CFAP65, CFAP91, CFAP97D1, CFD, CGA, CGN, CHCHD5, CHCT1, CHERP, CHMP6, CHPF, CHRM2, CHRNA6, CHRNB3, CIAO2B, CIART, CIB3, CIBAR1, CILK1, CIMAP1D, CIMIP2B, CIRBP, CISD2, CISD3, CKAP2L, CKB, CKLF, CKLF-CMTM1, CKM, CLASRP, CLCNKA, CLCNKB, CLDN1, CLDN16, CLDN18, CLGN, CLIC2, CLMP, CLNK, CLNS1A, CLPTM1, CLTA, CLTC, CLUL1, CMBL, CMC4, CMTM1, CMTM2, CMTM3, CMTM4, CNN2, CNOT9, CNPPD1, CNPY3, CNR1, CNTD1, CNTN5, CNTNAP1, CNTNAP3B, COA3, COA8, COASY, COBL, COG3, COG5, COL12A1, COL15A1, COL6A1, COL6A2, COL6A3, COLEC11, COLEC12, COP1, COPS2, COPS8, COQ10B, COX17, COX18, COX7A2, COX7A2L, CPAMD8, CPB2, CPLANE2, CPXCR1, CPZ, CR1, CR1L, CR2, CRB1, CREB3, CREB3L2, CREBZF, CRIP3, CROCC, CRTAC1, CRTAM, CRYBA2, CRYGS, CSDC2, CSF1R, CSF3, CSNK1D, CSNK1G2, CSRNP2, CTAG1A, CTAG1B, CTAG2, CTDSP1, CTH, CTNND2, CTSK, CTSS, CTXN2, CTXND2, CUL7, CUL9, CWC25, CXCL1, CXCL2, CXCL3, CXCL5, CXCL6, CXCL8, CXCR1, CXCR2, CYB5R3, CYBC1, CYGB, CYP27A1, CYP2D6, CYP46A1, CYP4A11, CYP4B1, CYP4F11, CYP4F12, CYP4F2, CYP4F22, CYP4F3, CYP4F8, CYTIP, D2HGDH, DAP, DAPL1, DAZAP1, DAZAP2, DBR1, DBX2, DCAF5, DCDC2C, DCTN4, DCXR, DDC, DDX52, DEFB131A, DEGS2, DENND1B, DES, DESI1, DGKG, DGKI, DHRS11, DHX40, DHX8, DIAPH2, DIP2A, DIPK1A, DIS3, DKC1, DKK4, DLD, DLG2, DLK2, DLST, DMBX1, DNAH6, DNAJB11, DNAJB2, DNAJC8, DNPEP, DNPH1, DNTT, DNTTIP2, DOT1L, DPP6, DR1, DRC11, DRC5, DRD5, DSEL, DSP, DTWD1, DTYMK, DUS1L, DUS4L, DUSP14, DUSP3, DUT, DYNC1LI2, DYNC2LI1, DYNLRB2, DZIP1L, E2F4, ECI2, ECM1, EDARADD, EED, EEF1E1, EFCAB14, EFCAB6, EFHC1, EFNA2, EFR3A, EHHADH, EID1, EIF1, EIF2B2, EIF2B3, EIF2S1, EIF3E, EIF4A3, EIF4B, EIF5, EIPR1, ELANE, ELF2, ELMO3, ELMOD2, EMC2, EML1, EMSY, ENDOV, ENGASE, ENOSF1, ENPP7, ENSA, EPGN, EPHA2, EPS15L1, EQTN, ERBB2, ERBB4, ERCC1, ERCC2, EREG, ERFE, ERG28, ERH, ERICH5, ERICH6B, ERMN, ERO1B, ERP44, ESPNL, ESRRB, ESYT3, ETV4, ETV5, EVI5, EVL, EXD2, EXOC3L1, EXOC3L2, EXOC3L4, EXOSC1, EYA3, EZH1, F13A1, F2RL3, F8, F8A1, F8A2, F8A3, FAAH, FAAP100, FAIM, FAM120C, FAM131C, FAM156A, FAM156B, FAM174C, FAM217A, FAM221B, FAM227B, FAM240C, FAM25C, FAM25G, FAM32A, FAM3A, FAM50B, FAM76A, FAM90A26, FARP2, FASN, FAT2, FBLN7, FBN1, FBXL20, FBXL8, FBXO42, FBXO47, FCF1, FCHO2, FCN3, FEV, FGF12, FGF22, FGF7, FGR, FHIT, FHL5, FHOD1, FIGNL1, FIGNL2, FILIP1, FLVCR2, FN3K, FN3KRP, FNBP1L, FNTA, FOS, FOSB, FOXD4L6, FOXJ1, FOXK2, FRAT1, FRAT2, FRMD4A, FRMD7, FRMPD2, FRMPD4, FSBP, FSCN2, FSTL3, FTCD, FUNDC2, FUT9, G0S2, G3BP1, G6PC1, G6PC3, G6PD, GAA, GAB2, GAB3, GABBR2, GABPB2, GAL3ST2, GALK2, GALNT12, GALNT16, GALNT5, GALNT6, GALNT7, GALNTL6, GAMT, GARIN2, GAST, GBA2, GCGR, GCLM, GDF10, GDF2, GDPD1, GDPD4, GEM, GEMIN7, GFI1, GFRAL, GGNBP2, GGPS1, GINS4, GJB7, GJD3, GLB1L, GLIPR2, GLRA1, GLRX2, GM2A, GMNC, GMPPA, GNE, GNG4, GNMT, GNRHR, GOLGA6B, GOLGA7B, GOLPH3L, GPALPP1, GPAM, GPAT4, GPATCH2L, GPATCH3, GPBAR1, GPBP1L1, GPC3, GPC4, GPHN, GPN2, GPR137B, GPR156, GPR173, GPR22, GPR3, GPR39, GPR63, GPR78, GPS1, GPX3, GPX4, GRAMD1B, GRAMD2A, GRB10, GRB7, GRIN3B, GSDMA, GSDMB, GSK3B, GSTA1, GSTA2, GSTA3, GSTA4, GSTA5, GTF2F2, GTF2H2, GTF2H5, GTF3C1, GTPBP2, GVQW3, GZMM, H2AB1, H2AB2, H2AB3, HAAO, HAP1, HAUS8, HBP1, HCCS, HCN2, HCRTR2, HDAC5, HDLBP, HEATR1, HEATR6, HECTD3, HES6, HEXA, HEXD, HGS, HGSNAT, HHAT, HHIPL1, HHLA1, HIGD2B, HIKESHI, HINT2, HMGB2, HMGCLL1, HMGN2, HMGXB3, HMSD, HMX1, HNF1B, HOGA1, HOOK3, HORMAD1, HPDL, HRCT1, HROB, HS3ST1, HS3ST4, HS6ST2, HSD11B1, HSD11B2, HSD17B1, HSD17B10, HSF4, HSH2D, HSP90AB1, HSPA8, HSPB7, HSPD1, HSPE1, HSPE1-MOB4, HTR1E, HTRA3, HUS1, HUWE1, IFI35, IFI6, IFT43, IFT54, IFT74, IGF2BP2, IGFBP4, IGFBP6, IGSF11, IGSF23, IHH, IKBKB, IKBKG, IKZF1, IKZF2, IKZF3, IL17A, IL17F, IL1A, IL1B, IL1RAP, IL20RB, IL21R, IL36A, IL36B, IL36G, IL37, IL4R, IL9R, ILKAP, IMPG1, ING5, INHA, INTS4, INVS, IQSEC2, IRF6, IRGC, IRGM, IRGQ, IZUMO4, JDP2, JHY, JMJD6, JUP, KANTR, KAT6A, KATNIP, KBTBD8, KCMF1, KCNG3, KCNN4, KCNQ3, KCNS2, KCNS3, KCNU1, KCTD14, KCTD19, KCTD21, KCTD4, KDF1, KDM5C, KDM8, KDSR, KIF26A, KIF2B, KISS1R, KLC1, KLC3, KLC4, KLF12, KLF16, KLF2, KLF5, KLF6, KLHDC3, KLHL27, KLHL30, KLHL32, KNCN, KRT1, KRT10, KRT12, KRT13, KRT14, KRT15, KRT16, KRT17, KRT18, KRT19, KRT2, KRT20, KRT222, KRT23, KRT24, KRT25, KRT26, KRT27, KRT28, KRT3, KRT31, KRT32, KRT33A, KRT33B, KRT34, KRT35, KRT36, KRT37, KRT38, KRT39, KRT4, KRT40, KRT5, KRT6A, KRT6B, KRT6C, KRT7, KRT71, KRT72, KRT73, KRT74, KRT75, KRT76, KRT77, KRT78, KRT79, KRT8, KRT80, KRT81, KRT82, KRT83, KRT84, KRT85, KRT86, KRT9, KRTAP1-1, KRTAP1-3, KRTAP1-4, KRTAP1-5, KRTAP16-1, KRTAP17-1, KRTAP2-1, KRTAP2-2, KRTAP2-3, KRTAP2-4, KRTAP29-1, KRTAP3-1, KRTAP3-2, KRTAP3-3, KRTAP4-1, KRTAP4-11, KRTAP4-12, KRTAP4-16, KRTAP4-2, KRTAP4-3, KRTAP4-4, KRTAP4-5, KRTAP4-6, KRTAP4-7, KRTAP4-8, KRTAP4-9, KRTAP9-1, KRTAP9-2, KRTAP9-3, KRTAP9-4, KRTAP9-6, KRTAP9-7, KRTAP9-8, KRTAP9-9, LAMB1, LAMB3, LAMB4, LAPTM4A, LAPTM4B, LARP6, LASP1, LASP1NB, LBHD2, LCOR, LCP1, LGALS3BP, LGALS8, LHX1, LHX9, LIN7A, LINGO4, LIPH, LMTK1, LOC102723451, LOC102723475, LOC107983987, LOXL4, LPP, LRATD2, LRIG1, LRP1B, LRPPRC, LRRC1, LRRC19, LRRC32, LRRC36, LRRC3C, LRRC41, LRRC45, LRRC49, LRRC63, LRRC73, LRRFIP1, LRRTM4, LSM12, LSS, LTBP2, LURAP1, LY86, LYPD1, LYPD5, LYSMD1, LYST, MAD2L1BP, MADCAM1, MAF, MAFG, MAGED4, MAGEF1, MAGEL2, MAGI1, MAML3, MANBA, MANEA, MAP1B, MAP3K13, MAP3K6, MAPK8, MARCHF6, MARK3, MARK4, MARS2, MARVELD1, MAST2, MATCAP1, MATN2, MATN3, MB21D2, MBD3, MBNL3, MCAT, MCCC2, MCL1, MCM10, MCM3, MCM3AP, MCRIP1, ME3, MEA1, MED1, MED16, MED18, MED24, MED26, MEI1, MELK, MEOX1, MERTK, METRNL, METTL23, MEX3D, MFAP2, MFSD11, MGARP, MGAT4D, MGAT5B, MGST2, MID1, MIDN, MIEN1, MIER2, MINDY1, MISP, MKNK1, MKNK2, MKRN3, MLH3, MLIP, MLLT11, MLLT6, MLPH, MLX, MMACHC, MMS19, MOB3A, MOB3B, MOB3C, MOB4, MORN4, MPP1, MPP2, MPP3, MPPED1, MRAS, MRM1, MRPL12, MRPL14, MRPL2, MRPL9, MRPS18A, MRPS21, MRPS27, MSANTD3, MSANTD3-TMEFF1, MSL1, MSL2, MSL3, MSMP, MT1HL1, MTA3, MTCP1, MTDH, MTF2, MTHFD2L, MTR, MUTYH, MXRA7, MYADML2, MYC, MYEF2, MYF5, MYF6, MYLK4, MYMX, MYO19, MYO6, MYO7A, MYO9A, MYO9B, MYOZ3, MZT1, NAA15, NAE1, NAGA, NAGLU, NAGS, NAIP, NARF, NASP, NBPF1, NBR1, NCK1, NCKAP5, NDN, NDST1, NDUFA6, NDUFAF4, NDUFAF8, NDUFC1, NDUFC2, NDUFC2-KCTD14, NDUFS7, NECAP2, NECTIN2, NEGR1, NEK7, NEK9, NEU4, NEUROD2, NFAM1, NFKB1, NFKBIE, NHEJ1, NID1, NIPAL2, NKPD1, NKX6-3, NME9, NOCT, NOL3, NOTUM, NPAP1, NPB, NPLOC4, NPR2, NPTX1, NPY4R2, NQO2, NR0B2, NR1D1, NR1I2, NR2E3, NR2F6, NR4A1, NR4A3, NRCAM, NSMCE1, NSUN4, NT5C1B, NT5C1B-RDH14, NT5DC4, NUDC, NUFIP1, NWD1, OAZ3, OBSL1, OC90, OCEL1, OGFOD3, OMP, ONECUT3, OPA3, OPALIN, OPTN, OR10D3, OR10G4, OR10G6, OR10G7, OR10G8, OR10G9, OR10H1, OR10H2, OR10H3, OR10H4, OR10H5, OR10S1, OR13J1, OR2S2, OR4D5, OR6M1, OR6T1, OR6X1, OR8A1, OR8B12, OR8B2, OR8B3, OR8B4, OR8B8, OR8D1, OR8D2, OR8D4, OR8G1, OR8G5, ORC3, ORMDL3, OSR1, OSR2, OTOGL, OXER1, OXLD1, P3H2, P3R3URF, P4HB, PACSIN2, PADI1, PADI2, PADI3, PADI4, PADI6, PAK1, PALM, PALS1, PAPOLG, PAPPA2, PAQR8, PARP6, PAX5, PAXIP1, PCBP3, PCCB, PCDH7, PCGF2, PCNT, PCSK4, PCYT2, PDCD1, PDE6G, PDGFRB, PDP1, PDP2, PER2, PEX39, PEX6, PF4, PF4V1, PFKFB2, PGAM1, PGAP1, PGAP3, PGF, PGLYRP2, PGR, PHACTR4, PHAF1, PHETA2, PHF8, PHLPP1, PHYH, PI4K2A, PI4KB, PIBF1, PICALM, PIGH, PIGV, PIGW, PIK3AP1, PIK3CB, PIK3CG, PIK3R3, PINLYP, PIP4K2B, PIP5K1A, PKD1L1, PKHD1, PKM, PKP4, PLA1A, PLAA, PLAAT1, PLAT, PLAUR, PLCD4, PLCL1, PLEK2, PLEKHD1, PLEKHG4, PLEKHH1, PLEKHH2, PLEKHH3, PLEKHO1, PLK5, PLPP2, PLPPR3, PLXDC1, PLXNA2, PMM1, PNKD, PNMT, POGLUT1, POGZ, POLB, POLDIP3, POLH, POLR1B, POLR1C, POLR1G, POLR2E, POLR3H, POLRMT, POMGNT1, POMK, POP1, POPDC2, POU5F1B, POU6F1, PPBP, PPFIA2, PPM1B, PPM1D, PPM1E, PPM1N, PPP1R13B, PPP1R13L, PPP1R1B, PPP1R27, PPP1R37, PPP1R7, PPP1R8, PPP2R3A, PPP2R5D, PPY, PRCD, PRDM9, PRDX1, PREPL, PRKAG3, PRKAR2B, PRLH, PRMT2, PROX2, PRP4K, PRPF18, PRPF3, PRPH2, PRPSAP1, PRR11, PRSS57, PRTN3, PRUNE1, PSMB3, PSMB4, PSMC3IP, PSMD3, PSMD4, PSME3, PSMG4, PTAFR, PTBP1, PTCD2, PTCRA, PTGER3, PTGES3L, PTGES3L-AARSD1, PTK7, PTN, PTPN20, PTPRC, PTPRN, PTPRQ, PTRH2, PUM2, PVALEF, PVR, PWWP3A, PXDC1, PYCR1, PYY, QRICH2, QTGAL, R3HCC1L, R3HDM4, RAB17, RAB33B, RAB39B, RAB40B, RAB8A, RAC3, RAD51B, RAD54B, RAD54L, RAMP1, RAMP2, RAP2C, RAPGEFL1, RARA, RARS2, RASAL3, RASSF6, RBFOX3, RBM12B, RBM22, RBM44, RBP3, RCC1, RCC2, RCOR1, RD3L, RDH11, RDH12, RDH14, RECK, REEP6, REL, RELB, RESP18, RETREG2, RETREG3, REXO1, RFNG, RFTN2, RFX5, RGP1, RGPD8, RGS1, RGS13, RGS2, RHBDF2, RIBC1, RIDA, RIIAD1, RIOK1, RIPK1, RNASEH1, RND2, RNF126, RNF150, RNF157, RNF170, RNF213, RNF25, RNF38, RNFT1, RO60, ROPN1L, RORC, RPA2, RPA4, RPL19, RPL23, RPL27, RPL30, RPL5, RPL7L1, RPRD2, RPS14, RPS15, RPS6KA1, RPS6KB1, RPS6KL1, RPS7, RPTOR, RRAD, RREB1, RRP12, RRP36, RRP7A, RSF1, RSPH9, RSPO2, RTN2, RTP5, RUFY4, RUNDC1, RUNDC3A, RUSC2, RYR2, S100A10, S100A11, S100B, SACK1B, SAP30, SBNO2, SCAF11, SCAMP4, SCLY, SCN3B, SCN8A, SCNM1, SCOC, SCRG1, SCUBE1, SDC1, SDHB, SEC14L1, SEC61B, SECISBP2L, SECTM1, SELENBP1, SEMA5A, SEMA6C, SENP2, SENP6, SENP8, SEPHS1, SEPTIN2, SEPTIN3, SEPTIN9, SERAC1, SERHL2, SERP2, SERPINB1, SERPINB10, SERPINB11, SERPINB12, SERPINB13, SERPINB2, SERPINB3, SERPINB4, SERPINB5, SERPINB6, SERPINB7, SERPINB8, SERPINB9, SERTAD4, SESN2, SETD3, SETD7, SETDB1, SF3B1, SFN, SFRP5, SGSH, SH3TC1, SHC2, SHC4, SHISA8, SIAH3, SIN3B, SIRT7, SIT1, SKA2, SLC11A1, SLC12A1, SLC16A3, SLC20A1, SLC20A2, SLC22A23, SLC22A7, SLC23A3, SLC24A5, SLC25A10, SLC25A26, SLC25A30, SLC26A11, SLC26A2, SLC26A3, SLC26A4, SLC29A1, SLC2A9, SLC35A1, SLC35B2, SLC35E1, SLC35G2, SLC36A1, SLC36A2, SLC36A3, SLC38A1, SLC38A10, SLC38A2, SLC38A4, SLC39A8, SLC39A9, SLC3A1, SLC4A1, SLC4A3, SLC4A8, SLC6A7, SLC9A1, SLC9A5, SLC9B1, SLC9B2, SLIT1, SLIT2, SMAGP, SMARCE1, SMC1A, SMDT1, SMG8, SMG9, SMIM19, SMIM3, SMIM41, SMIM45, SMIM7, SMIM8, SMIM9, SMPDL3B, SNRNP48, SNRPN, SNU13, SNURF, SNX27, SNX9, SOAT2, SOST, SOX14, SPAAR, SPACA1, SPAG8, SPANXN5, SPARC, SPATA21, SPATA31A6, SPATC1L, SPATS1, SPEG, SPEGNB, SPEN, SPHK1, SPMAP1, SPMAP2, SPMIP7, SPRY3, SPRYD3, SRARP, SREBF2, SRF, SRRM5, SRSF2, SSR1, SSX2, SSX2B, SSX7, ST6GALNAC1, ST6GALNAC2, STAC2, STAG1, STAP1, STARD3, STAT3, STAT5A, STK11, STK11IP, STK16, STK25, STK26, STK3, STK36, STX12, STX17, SUCLG1, SUN3, SVOPL, SYNJ2, SYNPO, SYNRG, SYT14, SYTL1, SYTL2, SZRD1, TADA2A, TAMALIN, TANC1, TARS2, TAS2R1, TBC1D16, TBC1D3B, TBC1D3C, TBC1D3D, TBC1D3F, TBC1D3G, TBC1D3H, TBC1D3I, TBC1D3K, TBC1D3L, TBC1D4, TBC1D9, TBCC, TBCCD1, TBCD, TBCE, TCAP, TCF20, TCF3, TCF7L1, TCF7L2, TCOF1, TDRD9, TDRKH, TECTB, TEK, TENT5B, TEPSIN, TERB1, TESK1, TESK2, TEX10, TEX19, TEX38, TEX55, TFCP2, TFDP3, TGFB3, TGFBR1, THADA, THAP1, THAP10, THAP4, THEM4, THEM5, THEMIS2, THOC1, THRA, THRSP, THSD4, TIGD6, TIMMDC1, TIMP2, TINAG, TIPE2, TJAP1, TK2, TLL2, TLN1, TM9SF3, TMBIM1, TMC1, TMC6, TMDD1, TMED10, TMED5, TMEFF1, TMEM101, TMEM106A, TMEM126A, TMEM126B, TMEM14A, TMEM151B, TMEM179, TMEM198, TMEM202, TMEM207, TMEM208, TMEM222, TMEM225, TMEM229B, TMEM242, TMEM259, TMEM275, TMEM38A, TMEM39A, TMEM41A, TMEM63B, TMEM67, TMEM69, TMEM74, TMEM87B, TMEM8B, TMLHE, TMOD4, TMPRSS11A, TMPRSS11B, TMPRSS11D, TMPRSS11E, TMPRSS11F, TMSB10, TMUB2, TMX3, TNFAIP2, TNFRSF13C, TNIP1, TNPO1, TNRC6C, TNS1, TNS2, TNS3, TNS4, TOE1, TOMM40, TOP2A, TP63, TPGS1, TPM2, TPM4, TPPP3, TPRG1, TPT1, TRA2B, TRABD2A, TRADD, TRAF3, TRAF3IP3, TRAM2, TRAPPC12, TRAPPC6A, TRERF1, TRIM24, TRIM37, TRIQK, TRMT44, TRMT61A, TRNAU1AP, TRNP1, TRPC6, TSC22D1, TSKU, TSPAN1, TSPAN10, TSPO, TSPYL2, TTBK1, TTC32, TTL, TTLL1, TTLL12, TTLL4, TTLL5, TUBA4A, TUBA4B, TUBB2A, TUBB2B, TUBB8B, TUBD1, TUBG1, TUBG2, TUFT1, TULP4, TUSC1, TXNDC5, TYMS, UACA, UBA6, UBALD2, UBASH3B, UBE2D3, UBE2E2, UBE2F, UBE2O, UBE3A, UBR2, UBTD1, UBTF, UCHL5, UCMA, UCP1, UFL1, UGT2A3, UGT2B10, UGT2B15, UGT2B17, UNC13B, UNC5D, UPK1B, UPP1, UPP2, UQCR11, UQCRH, UROD, USE1, USHBP1, USP14, USP17L10, USP17L11, USP17L12, USP17L13, USP17L15, USP17L17, USP17L18, USP17L19, USP17L20, USP17L21, USP17L22, USP17L23, USP17L24, USP17L25, USP17L26, USP17L27, USP17L28, USP17L29, USP17L30, USP17L5, USP26, USP32, USP35, USP36, USP37, UTP25, UTS2R, VAMP7, VASP, VAT1, VBP1, VDAC3, VEGFA, VIL1, VMP1, VPS13B, VPS25, VPS45, VPS4B, VPS72, VPS8, VTI1A, VTI1B, VWA5A, VWC2, WASF2, WBP2NL, WDR1, WDR18, WDR35, WDR45B, WDSUB1, WDTC1, WIPF2, WIZ, WNK4, WNT10A, WNT6, WRNIP1, WWOX, XAGE1A, XAGE1B, XAGE2, XAGE3, XAGE5, XKR8, XPO5, XRCC1, XRCC3, XRCC6, YBEY, YES1, YIPF3, YLPM1, YOD1, YPEL2, YTHDC1, YY1, ZBTB17, ZC2HC1C, ZC3H13, ZC3H6, ZC3H8, ZCCHC7, ZDHHC1, ZDHHC14, ZDHHC16, ZDHHC18, ZDHHC6, ZFAND2B, ZFP36L1, ZFP36L2, ZFYVE21, ZFYVE26, ZFYVE27, ZNF107, ZNF112, ZNF142, ZNF155, ZNF180, ZNF202, ZNF221, ZNF222, ZNF223, ZNF224, ZNF225, ZNF226, ZNF227, ZNF229, ZNF230, ZNF233, ZNF234, ZNF235, ZNF283, ZNF284, ZNF285, ZNF292, ZNF296, ZNF300, ZNF318, ZNF366, ZNF385D, ZNF404, ZNF428, ZNF45, ZNF488, ZNF518B, ZNF576, ZNF679, ZNF680, ZNF687, ZNF722, ZNF727, ZNF735, ZNF736, ZNF750, ZNG1F, ZNHIT3, ZPBP, ZPBP2, ZRANB2, ZSWIM5
Column: Supplemental_Table_S5.xlsx-Sheet1-Unnamed_2

Genes (100): AAMP, AARS2, ADI1, AKR1A1, AP1M1, ARHGEF10L, ARHGEF19, ARID2, ASPSCR1, ATG101, ATG9A, B3GALNT2, B4GALT4, BCL11B, BRCA1, C1orf56, CAAP1, CBARP, CDC5L, CDH5, CDK12, CLTA, CNPPD1, COA8, COG5, CXCL2, DNPH1, EIF4A3, ENOSF1, EPHA2, ERBB2, ERO1B, FAM32A, FBXL20, FBXO42, FRAT1, FRAT2, GPR137B, GTF3C1, HBP1, HEATR1, HSD11B1, HSP90AB1, KCMF1, KLF12, KLHL27, LRRC41, LYPD1, LYST, MAD2L1BP, MAML3, MED1, MERTK, MIEN1, MLLT11, MRPL14, MRPS18A, NFKBIE, NOTUM, NR4A1, NR4A3, ORMDL3, OSR2, PALS1, PGAP3, PLXNA2, POLH, POLR1C, PRUNE1, PSMD3, RAB40B, RAD51B, RCC2, RFTN2, RIDA, RPL19, RREB1, SLC35B2, SMIM19, SRF, STARD3, SUCLG1, SZRD1, THOC1, TJAP1, TMEM126B, TMEM242, TMEM63B, TMEM87B, TMSB10, TUBB2B, TUSC1, WIZ, XPO5, YIPF3, ZBTB17, ZDHHC6, ZFAND2B, ZFYVE21, ZNF292
Column: Supplemental_Table_S12.xlsx-Sheet1-Supplemental_Table_S12_Expression_of_genes_around_HPV_integration_event_loci

Paper: PMC12047271
